Paper: PMC12238645 (part 2 of 2)
Source: Rummagene, which extracts columns of genes from supplementary tables. Genes are given as human symbols even where the study used another organism, and not in the table's order.

Column: 41467_2025_61551_MOESM4_ESM.xlsx-Supp_Fig_5A-ID; 41467_2025_61551_MOESM4_ESM.xlsx-Supp_Fig_5A-Input_Gene_ID; 41467_2025_61551_MOESM4_ESM.xlsx-Supp_Fig_5A-Term
Genes (546): PROX1 TPK1 MAGED2 DNM1 TRIM24 GRAMD1B EGLN3 IRX2 CARD11 MAPRE3 HIC1 EPHB6 TMEM74 SLCO4A1 ANGPTL4 GALC WNT7B SEMA3A AMIGO2 NINL SPNS2 NOG ESRP2 MALT1 TRIML2 SELL HLA-DRA EDNRA PAX8 MYL6 GLRX SLC12A7 MYH15 EFHD1 SCNN1A KRT86 PALM SIRPA ASPH CDH18 PDE7B MX1 FGF14 CDS1 AKR1C1 MGAT4A PLA2G4A SORCS2 KIF21B FBXL13 RAB3B HEY1 PAPPA HLA-DOA ACTA2 RBM47 TINAGL1 CARD16 CACNA2D1 HSD17B3 DTNB BOC PIEZO2 FBXO2 EIF2B2 CDK20 CACHD1 PON2 IL1RN LGR5 PSD4 DYSF SEMA3D BAIAP2L1 SPTBN2 HMGB3 HLA-DRB5 RHBDF2 MAML3 MAOB GAS7 KLC3 KITLG TNK1 SH3PXD2B CREB3L2 PPP2R2C EFR3B PITPNM3 ADORA1 FBXO27 MAN1A1 SOX4 CST1 EMB ZNF503 PLPP3 RIMS3 BMP2 STS PRDM8 WFDC10B ZNF804A VDR PYGB ADAMTS6 ADGRB2 CA12 GPRC5B CPE ARHGAP22 PTK2B HSPG2 SLC30A10 LOXL1 ICAM2 CHN2 PECAM1 ATP6V0D2 MMP1 B4GALNT4 LAMB1 CD9 SLITRK5 ADRA1B APBA2 RAB30 NR2F1 MOCOS JAG1 PRKG1 CDCA4 RIMS2 RHBDL2 TNIK PCSK1N ADAMTS1 SEMA5A BEND6 SERPINE1 RAMP1 AK5 CXADR SLC28A3 TBC1D8 FURIN HLA-DPA1 PRSS16 SMPDL3B ISG20 MYO1F FSCN1 SDC2 ALDH5A1 TSPOAP1 ARHGEF4 LRP4 SESN3 NCK2 SYNE3 GLS CD63 RAPGEF3 CASP1 NUP160 TNFRSF1B CXCL8 ITGA1 CHAC1 STEAP2 RARRES1 ARHGDIB NALF1 CSGALNACT2 DTNA CPT1C THBS1 MEF2C CTIF B4GALNT3 NOS1 PIAS2 OSBPL6 SAA1 BTG2 SHANK3 BEND3 SLC16A12 NR4A2 PRNP RNF144A ARID5A LRIG1 PCSK5 MB GARNL3 TLN2 SPOCK1 ARHGAP30 STOX2 ROBO1 HLA-F SCD TUBA1A FADS2 DPF3 SLC29A4 WDR72 DAB2IP GRAMD4 DAAM1 ID4 IL32 DPYSL3 PRRG4 SORBS2 NEDD4L BDKRB2 TRPV2 GNAO1 MCOLN2 MLPH ANTXR2 GPAT2 KCNC4 EFEMP1 SNX10 ADGRL2 ZBTB38 SACK1A RAB37 F2R TGM2 PCDH7 NCS1 KIAA1549 PLXNA4 CPVL TPI1 TUB PRR5 ADGRG2 TRIM29 DPP4 GNG2 MYORG FN1 TBXAS1 CCDC78 NOD2 TERT CD96 EBF4 ADAP2 FMO3 TNS4 CPNE7 LPAR2 TTC39C ETS2 FNDC4 SLC16A4 EMP1 FBXO17 CTSS CELF2 MAN1C1 COCH HIPK2 EPB41L1 GALNS CTSH DAPK2 ADGRF4 SLC1A3 CD74 SDC1 TMPRSS2 PTPRF PHLDA2 COLGALT2 MAP6 RAPH1 KAZN CD99L2 CALM1 ADCY3 ERCC6 MT1F PPARGC1B PITPNC1 IL10 ZNF175 ST6GALNAC5 NDRG1 MARK1 CMKLR1 LIMK1 ASIC1 TOGARAM2 CCDC3 ZDHHC23 EGFL7 CFH CAD ZNF521 SPRY1 EPHA10 RPH3AL ST8SIA4 PARM1 PLXNA2 ITGB2 RARG ARHGAP28 IL1R1 CCDC80 LDOC1 LRRK1 GPR15 PCOLCE2 ASAP1 TFAP2C SHISA3 ST6GAL1 PARD6B TNFRSF10D CFLAR NBEAL2 PLPP2 OSBPL1A ADAMTS9 IRX5 CNGA1 SEMA6D RAD50 GALNT18 FLNC PTGFR EHD3 MT1X PIK3AP1 RASSF9 PEAR1 SOX21 NCAM2 COL16A1 BCL11A LZTS1 LSR SLC9A3 TMEM37 PCBD1 ERRFI1 AFF3 LPXN CNTNAP3 TMEM135 EPHA5 SIM2 SALL2 GPR153 MPP1 RNF128 PGF KCNIP3 ALDH1A3 SLC44A5 RBPMS2 ADAMTS12 TRRAP VLDLR CD109 PLEKHG5 TANC1 SHANK2 MVB12B SERPINE2 CHRM3 DMTN TSPAN1 RGCC THSD7B SYNDIG1 PGK1 DUSP4 PLOD2 ATP8B2 BEX2 NRGN ATP6V0A4 TLR2 LAPTM5 C5orf46 STMN3 FUZ EPHX2 DUSP6 PKP2 ANXA8 GATA2 BCL2L11 MAEL ICA1L F13A1 PDE1C RHPN1 LRP1B TRIB1 SLC38A2 MYOM2 PRLR SOBP GNG7 ALDH2 PTPRN2 KLF9 HLA-DRB1 TLR4 HLA-DMB DSC2 DOCK10 TNFSF10 HOXC8 ZC3H10 POLQ RAP1GAP GEM BNIP3 CASD1 PTGS2 DGAT2 RTKN ANXA5 CST7 INSIG1 PANX2 NDRG2 NUP210 ENO2 GIMAP8 PNMA1 CARMIL1 NR3C2 ADAMTS14 TM4SF1 BCHE ID3 GPRC5C SIPA1L2 EPHB3 DGKI SRGN SOCS3 SMAD6 IRAK3 SLAMF7 NHSL3 EPCAM MISP WWC1 PCDH1 DSP BMPER NUP205 AXIN2 EPG5 CCR7 NTN4 CD83 STK32A SACK1H CHRNB1 CD55 LTB STRADB ZNF703 PTTG1IP NDNF SPRY2 NOX5 C3AR1 ASB9 ETNK2 HKDC1 HIP1 FBLN7 SPOCK3 INHBB HCLS1 KREMEN1 ULK2 FSIP2 MYH10 MYLK WFDC3 HS3ST3B1 IL36R NHSL2 SPON2 MAP3K12 LRRN1 DNMT3A RASD1 ARNT2 BANK1 TXNRD3 LMO7 GDF11 MAOA SBK3 OTUB2 PCDH9 NALCN COBL EBI3 PAX9 BMP8B SIX1 HDAC9 PRTG ATP9B IQSEC2 RRAGD AP5B1 GAL MXRA8 CAMSAP3 HLA-B PRKAR1B PELI2 AGR2 SPTB TPBG NDP ENTPD3 ARHGEF25 PRSS23 RAB3IL1 F2RL1 SLC2A3 ACTR3C VNN1 PDGFD ABLIM1 ODAPH

Column: 41467_2025_61551_MOESM4_ESM.xlsx-Supp_Fig_5B-ENSEMBL_GENE_ID; 41467_2025_61551_MOESM4_ESM.xlsx-Supp_Fig_5B-ENSEMBL_GENE_ID_1
Genes (350): NBEAL2 FBXL7 LOXL1 F2RL1 PCOLCE2 SPRY2 TNFRSF1B ANGPTL4 ABLIM1 GNG2 ADAMTS12 MAOB PTGFR HIPK2 CD55 NR2F1 EDNRA AMIGO2 PRSS23 CD63 SLC38A2 VLDLR SPOCK3 RHBDF2 HDAC9 SLC12A7 WWC1 CARMIL1 SLITRK5 PRKAR1B GPR15 FBXO17 ITGB2 CASP1 MB DAB2IP IL1RN DMTN KAZN ENTPD3 EPHA10 HSPG2 OTUB2 SLC9A3 HLA-DOA CNGA1 APBA2 ARHGAP22 BCHE SEMA6D MYH10 SELL GNG7 ITGA1 SRGN RAB3B IL32 NUP160 IL36R TLR2 PITPNM3 SAA1 PLXNA4 SPTB TRIB1 PDE7B BMP2 RAPGEF3 COL16A1 FBXO2 KCNIP3 FMO3 CACNA2D1 KIF6 LGR5 TERT ARHGEF4 ARHGDIB CD9 THSD7B PRKG1 MYL6 PLOD2 OSBPL1A ATP8B2 ACOXL HEY1 DUSP4 PIK3AP1 SPTBN2 PKP2 FBXL13 RAP1GAP NRGN NOG ICAM2 ACSS1 SERPINE2 TLR4 DYSF MVB12B DSP MAML3 TBXAS1 DUSP6 SPRY1 SIRPA CD74 PLEKHG5 EPHB6 SOCS3 SCNN1A UBE2E3 CHRM3 SMAD6 MEF2C ENO2 BCL2L11 SLC30A10 NR4A2 ARHGEF25 SOX4 TNS4 TSPOAP1 ATP6V0A4 EPB41L1 PRR5 IL10 RAMP1 SLC1A3 CARD11 SPNS2 SCD SLAMF7 LMO7 ST6GAL1 CERS4 MOCOS NDRG1 ST8SIA4 RAB30 MAOA TRPV2 DNM1 MAN1A1 KLHL5 ALDH5A1 ISG20 PTPRF STEAP2 EMB ATP6V0D2 TPI1 SLC29A4 MCOLN2 RNF128 DGAT2 CPNE7 FLNC SLCO4A1 MAGED2 SLC44A5 NR3C2 PCSK5 KITLG LSR ESRP2 HSD17B3 GATA2 RNF144A GYG2 ANTXR2 JAG1 F2R NOS1 DGKI PLA2G4A BOC PRLR KIF21B ASB9 KCNC4 HLA-DRB5 ADAMTS9 ID4 EHD3 TMPRSS2 PTGS2 NUP205 CHN2 CXCL8 ASPH PANX2 DPP4 ACTA2 ADAMTS14 KLC3 EPHA5 ADCY3 ANXA5 HLA-DRB1 KREMEN1 NCK2 HLA-DRA PIAS2 MYLK PDGFD CCR7 MMP1 RAB37 FUZ OSBPL6 CDS1 THBS1 NUP210 GLRX RHPN1 MXRA8 AKR1C1 ATP9B LAMB1 TRIM24 AXIN2 ALDH1A3 TRRAP CFLAR IDS TRIM29 TUBA1A ASIC1 EFEMP1 GALC GALNT18 FURIN BAIAP2L1 ADAMTS6 SDC2 RTKN SLC28A3 PRNP KIAA1549 INHBB ADAMTS1 ID3 SLC2A3 MX1 NOD2 ZNF521 SERPINE1 PAPPA COLGALT2 FBXO27 DAPK2 ADORA1 ROBO1 DAAM1 IL1R1 VDR PGK1 GNAO1 GAL CFH MAN1C1 IRAK3 SHANK2 PYGB LIMK1 PLPP3 LPAR2 LRP4 EIF4E3 TNFRSF10D FSCN1 CAD NALCN RARG CTSH EPCAM NTN4 PARD6B PELI2 VNN1 HS3ST3B1 EPHB3 CD96 TPK1 PPARGC1B FGF14 SDC1 CPE TNFSF10 PLXNA2 FN1 DOCK10 PECAM1 OPLAH ARHGAP30 CSGALNACT2 CALM1 SEMA5A TFAP2C F13A1 ADRA1B PON2 STS STRADB ARNT2 MGAT4A NEDD4L CD109 NIPAL1 PCDH7 ALDH2 EPHX2 C3AR1 EBI3 CD99L2 DSC2 SPON2 CDH18 SEMA3A GALNS ARSJ ETNK2 ST6GALNAC5 CTSS FADS2 PDE1C DPYSL3 KRT86 AK5 FBXO41 MALT1 CHAC1 WNT7B INSIG1 LRIG1 PGF HIC1 RRAGD CXADR CMKLR1 PTPRN2 DNMT3A PTK2B GPAT2 BDKRB2 PLPP2 GLS KHDRBS3

Column: 41467_2025_61551_MOESM4_ESM.xlsx-Supp_Fig_5B-Input_Gene_ID; 41467_2025_61551_MOESM4_ESM.xlsx-Supp_Fig_5B-ID3; 41467_2025_61551_MOESM4_ESM.xlsx-Supp_Fig_5B-Term; 41467_2025_61551_MOESM4_ESM.xlsx-Supp_Fig_5B-ID; 41467_2025_61551_MOESM4_ESM.xlsx-Supp_Fig_5B-Input_Gene_ID_1; and 1 more
Genes (355): NUP205 MAGED2 CTSS RAB3B FBXL7 ASPH PRR5 DAAM1 ATP9B SPRY2 NUP160 TLR4 KLHL5 ENTPD3 CTSH DMTN DGKI CFH GALC PLA2G4A ARHGAP22 HLA-DMB SLAMF7 GNG7 BOC ASB9 MYH10 TBXAS1 DGAT2 SMAD6 PTGS2 ARHGEF25 FLNC EPHA5 OPLAH ENO2 LAMB1 MEF2C ADAMTS1 EPHB6 ADORA1 FADS2 CHAC1 CCR7 SLC38A2 NOS1 HIC1 DPYSL3 CMKLR1 RAB30 CD9 THBS1 TLR2 IL10 AMIGO2 CERS4 ARHGDIB KITLG HDAC9 ST8SIA4 IL1R1 ANXA5 HEY1 MAOB PIAS2 PRNP NR3C2 PTK2B CALM1 ROBO1 PDE1C GPR15 SERPINE1 FBXO17 SHANK2 PLEKHG5 KIAA1549 FBXO41 PLPP2 KIF21B FUZ PGF ADAMTS14 IL1RN ICAM2 PYGB SPNS2 NTN4 HLA-DOA SEMA5A MB ADAMTS6 TPI1 EBI3 SRGN RAPGEF3 TFAP2C RHBDF2 CASP1 SLC9A3 EMB CXCL8 CD96 DSP SIRPA ACOXL RAP1GAP MMP1 ALDH2 MAOA SLC1A3 ATP6V0A4 ISG20 PRLR ANGPTL4 PDGFD CACNA2D1 DUSP6 WNT7B HSPG2 NCK2 RAMP1 BMP2 STS EDNRA MALT1 OSBPL1A RAB37 F2R TNFRSF10D ST6GALNAC5 SELL GNAO1 CPNE7 HLA-B STRADB PLXNA4 IRAK3 ESRP2 GPAT2 INHBB ARHGEF4 ID4 SDC1 BAIAP2L1 ADAMTS12 SPTB MAML3 SDC2 PTPRF GLRX NOD2 F2RL1 EPB41L1 PDE7B CPE DYSF PRKAR1B DAB2IP IL36R LOXL1 CSGALNACT2 PAPPA LRP4 SEMA6D KCNIP3 KAZN HIPK2 ETNK2 CD55 GNG2 PELI2 SLC44A5 FBXO2 PECAM1 CHN2 ANTXR2 MXRA8 INSIG1 KLC3 MYLK TNFRSF1B CARD11 LRIG1 COL16A1 ID3 PLOD2 RNF144A KHDRBS3 TRIB1 EPHX2 NIPAL1 DUSP4 BDKRB2 CDS1 CHRM3 CD99L2 KREMEN1 STEAP2 DOCK10 TSPOAP1 SPON2 CD63 ZNF521 ST6GAL1 ADRA1B VDR FBXL13 EPCAM NUP210 TUBA1A GYG2 TMPRSS2 SAA1 CXADR VNN1 SLC12A7 HLA-DRA ARHGAP30 EPHA10 CD74 PCDH7 SLC2A3 WWC1 LIMK1 ATP6V0D2 RRAGD ARSJ NRGN ASIC1 RHPN1 CFLAR NBEAL2 HS3ST3B1 AKR1C1 EIF4E3 PPARGC1B PANX2 SLITRK5 OSBPL6 PCSK5 EHD3 SOCS3 NALCN HSD17B3 DNM1 MOCOS IDS RNF128 ALDH5A1 ACSS1 ARNT2 SEMA3A MCOLN2 AK5 RARG PCOLCE2 NR4A2 OTUB2 TNS4 SLC30A10 EFEMP1 SPOCK3 DNMT3A BCHE ABLIM1 JAG1 SCNN1A SLCO4A1 FURIN CDH18 GATA2 AXIN2 IL32 NEDD4L HLA-DRB1 ITGA1 ITGB2 SCD GLS SOX4 PTGFR KIF6 PGK1 FN1 ACTA2 CAD LSR DAPK2 MVB12B PLXNA2 PKP2 TRPV2 EPHB3 SLC28A3 PON2 HLA-F DPP4 FMO3 LGR5 MX1 TRIM24 LPAR2 BCL2L11 GALNS FSCN1 GAL KRT86 MAN1C1 PRSS23 MGAT4A PRKG1 SPTBN2 FGF14 FBXO27 HLA-DRB5 COLGALT2 RTKN SLC29A4 THSD7B PLPP3 F13A1 PARD6B C3AR1 PITPNM3 TPK1 APBA2 CD109 ADCY3 ADAMTS9 UBE2E3 ATP8B2 GALNT18 SPRY1 VLDLR PIK3AP1 ALDH1A3 SERPINE2 NOG PTPRN2 LMO7 TNFSF10 CARMIL1 MYL6 LTB TRRAP NR2F1 TERT MAN1A1 TRIM29 NDRG1 CNGA1 HLA-DPA1 KCNC4 DSC2

Column: 41467_2025_61551_MOESM4_ESM.xlsx-Supp_Fig_7A-TOP; 41467_2025_61551_MOESM4_ESM.xlsx-Supp_Fig_7A-MIDDLE
Genes (32): CFH SOBP IL10 NDRG2 PTEN BMP2 HEY1 DAPK2 CHRM3 GNG2 RNF144A SELL CD96 RASD1 COCH CCR7 MEF2C NOD2 INHBB ITGB2 IL32 HLA-DRB1 LTB NOS1 ADORA1 DDX3X CDH18 SLAMF7 EPHA5 SMAD3 GRAMD1B C3AR1

Column: 41467_2025_61551_MOESM4_ESM.xlsx-Supp_Fig_7A-BOTTOM
Genes (29): CD96 CFH GRAMD1B RNF144A MEF2C SLAMF7 DAPK2 SELL RASD1 GNG2 C3AR1 ADORA1 NOS1 NDP EPHA5 NDRG2 SHISA3 HEY1 IL32 ITGB2 NOD2 HLA-DRB1 COCH CDH18 LTB IL10 CHRM3 CMKLR1 BMP2

Column: 41467_2025_61551_MOESM4_ESM.xlsx-Supp_Table_1-EV_vs_WTOE_GSEA_Cancer_Gene_Neighborhoods_Cancer_Modules
Genes (49): CCBE1 ARHGEF5 ADORA1 SPANXA1 PIWIL1 SPINK4 MMP1 SLC7A4 BCHE SLC1A7 CD180 MMP9 SERPINB7 CDH18 KRT81 NGFR VAT1L RASD2 WT1 SLAMF7 CHRDL1 PAK6 SPANXC APCS ADAMTS1 TNS4 SHISA3 RASD1 PELI2 CMKLR1 IL1RN BMP3 SOBP SLC14A1 RNASE1 GRAMD1B ALOX5 LAIR2 FNDC4 TULP1 RNF144A NOS1 IL36R CHRM3 BMP2 GCKR GJB3 TNFRSF1B CD96

Column: 41467_2025_61551_MOESM4_ESM.xlsx-Supp_Table_2-Gene_Name
Genes (238): STK3 THRA LGR4 MLLT3 GSKIP TLE2 RSPO1 BMAL1 APC2 PPP2R3A WNT2B DVL3 FGF2 HDAC2 CAPRIN2 DAB2IP UBAC2 WNT5B LIMD1 GNAQ FZD5 CAV1 TLE6 SIAH2 HDAC11 GPRC5B RYK PYGO2 EMD CBY1 FOXD1 WNT3A FGF10 TLE3 GPC3 CSNK1G2 BICC1 RNF213 FGFR3 LRRK2 DLX5 UBE2B CDK14 NRARP GSK3B PRDM15 FZD7 SHISA6 SCYL2 FGFR2 TPBG ANKRD6 EDNRB APP EGFR SOX9 NOTCH1 JRK NKX2-5 RUVBL2 NFKB1 AXIN2 KANK1 GATA3 XIAP DKK3 CSNK1A1 IFT20 UBR5 PTEN SFRP1 FZD8 RAB5A ISL1 TMEM131L FUZ RAC1 CSNK1G3 SFRP5 LRP4 CCAR2 CCNY CTNND2 JADE1 WLS MAD2L2 PPM1A ROR2 SFRP2 FZD1 SMAD3 RNF220 ATP6AP2 LYPD6 ASPM DAB2 CTNNB1 BTRC WNT4 PORCN TLE1 LMX1A SULF2 AMER1 KLF4 G3BP1 LRP5 WNT5A FOXO3 CTDNEP1 SEMA5A TGFB1 NHERF1 RUVBL1 USP47 PSEN1 TNKS2 WNK2 AXIN1 USP8 VANGL2 PRKN DDX3X LGR5 WNK1 CYLD FZD3 DAPK3 EDNRA RBMS3 PTPRO NPHP4 VPS35 TBL1XR1 FRMD8 EGR1 GLI3 FZD2 FZD6 NDEL1 DVL2 HDAC1 FGF9 LMBR1L GPC5 TLE5 OTULIN LRRK1 PYGO1 WNT11 EDA CSNK1G1 CHD8 WNT7A FOXO1 TNKS RSPO2 DVL1 SDC1 CCDC88C CDH2 CDH1 ABL2 VCP LATS1 DIXDC1 YAP1 APOE NOG RBPJ GSK3A LZTS2 STK4 INVS WNT7B LRP6 USP34 NKD2 TCF7L2 COL1A1 BAMBI CELSR1 TMEM64 MKS1 GID8 PTPRU CSNK1D FERMT1 FAM53B ZNRF3 EXT1 ZBED3 TLE4 PRICKLE1 KREMEN1 SOX13 DKK2 MESP1 TIAM1 CELSR3 TRPM4 TNN SRC SCEL ZEB2 TCF7L1 OTUD5 PPM1B WWTR1 WNT8A RAPGEF1 LATS2 BCL9 LEF1 MCC STK11 SDHAF2 BCL9L RECK KPNA1 APC TMEM9 AMFR PPM1N HHEX DKK4 ABL1 NLE1 PIN1 SHISA3 RNF146 SOX4 MED12 TTC21B PLPP3 MYOC SNAI2 WNT10B

Column: 41467_2025_61551_MOESM4_ESM.xlsx-Supp_Table_3-Unnamed_0
Genes (611): ACSS1 INSIG1 PLPP3 RAPGEF3 TBXAS1 NINL RBPMS2 LRP4 RHPN1 CNTNAP3B ARHGAP22 SERPINE1 PROX1 SELL MAMDC2 MAN1C1 TPK1 CTSS PGF PTPRF CHRNB1 GALC TRIML2 KAZN SDC1 DGKI CXCL8 SORBS2 GARNL3 SPON2 RAMP1 RAPH1 SPNS2 PRSS16 NCK2 GDF11 CHAC1 HLA-DMB EDNRA TBC1D8 CARD16 VNN1 AMIGO2 GLS PAX8 TMEM156 ARHGEF25 EBF4 GALNS ZDHHC23 GPRC5C SOCS3 CARD11 SEMA5A TNIK COL16A1 ERRFI1 B4GALNT3 CSGALNACT2 DMTN CTSH STK32A FBXO27 PIEZO2 ISG20 MAPRE3 PELI2 ANTXR2 PECAM1 PTTG1IP ADORA1 THSD7B TMEM74 MYOM2 PLCXD1 ADGRL2 NXPE3 IL32 SPRY1 CERS4 EPHB3 CST7 CNGA1 NOX5 PYGB GLRX ACTR3C SIRPA MAML3 EFR3B LPXN PLPP2 LRRC61 WDR25 COCH SCD TSPAN1 ABLIM1 MCOLN2 TMEM229B BCHE HIP1 LMO7 NALCN EFHD1 ARHGAP28 BEND6 BCL11A SESN3 MYH15 MAGEA12 CST1 MALT1 HLA-DPA1 F2RL1 SHANK2 ASAP1 MX1 SLC2A3 PEAR1 GYG2 LZTS1 MYO1F CD96 DUSP6 MB CD74 CCDC80 STS HLA-F ENTPD3 NR3C2 FBXL13 ATP9B ID3 ZNF514 EGLN3 CD55 HLA-B RRAGD OSBPL6 MOCOS TNFRSF1B SALL2 CPNE7 KIF6 MAOA MLPH SORCS2 HKDC1 NHSL2 BANK1 ST6GAL1 IL10 NYNRIN CD99L2 STMN3 PRDM8 BEND3 ANGPTL4 CACHD1 CLMB KLC3 TANC1 KLHL5 CHRM3 TSPOAP1 LRRN1 PRKAR1B ZBTB38 HSD17B3 PSD4 CREB3L2 COBL CHN2 CXADR CELF2 SMIM31 ZNF703 SCNN1A BNIP3 STOX2 RHBDL2 ASB9 PNMA1 MAP6 MVB12B LDOC1 ZC3H10 LRP1B TPBG MMP1 CARMIL1 GPAT2 AXIN2 MXRA8 GPR15 ST8SIA4 ALDH1A3 ATP6V0D2 ADAMTS14 FBXL7 SMAD6 FBXO41 DGAT2 MT1X FSCN1 COLGALT2 CASP1 BCL2L11 IRX5 PTGFR LSR MANSC1 GNG7 SLC12A7 SAA1 PGK1 KHDRBS3 ZFHX4 MEF2C STEAP2 COX7B2 SLC30A10 FAM50B PCDH1 ADRA1B WDR72 IRAK3 ETNK2 CDCA4 MGAT4A ARHGEF4 PCOLCE2 NCS1 URB1 ATP8B2 RAP1GAP FLNC NDP SHISA3 COXFA4L3 PPARGC1B LPAR2 SEMA6D ACTA2 ICA1L F13A1 PDE1C PANX2 SPRY2 HMGB3 IL36R HIC1 BAIAP2L1 PTGS2 SRGN GNG2 EMB SEMA3A RAB3B SLC28A3 RHBDF2 CASD1 SH3PXD2B INHBB PAX9 MAN1A1 NUP205 TGM2 HCLS1 LGR5 RARG PLOD2 HLA-DRB5 TM4SF1 BDKRB2 ARL10 ZNF175 ADAMTS12 CD63 NOS1 CAMSAP3 PKP2 PHLDA2 SACK1H ULK2 ALDH2 NUP160 ROBO1 ITGA1 CTIF ADAMTS1 LRRK1 TRIB1 SNX10 GIMAP8 EMP1 UBE2E3 RAD50 AGR2 RASD1 HLA-DRA ARNT2 PLEKHG5 EPHA10 RASSF9 FADS2 FURIN HLA-DRB1 CFLAR TUBA1A C5orf46 PLXNA4 GEM SMPDL3B AK5 SOX21 MPP1 SPTB PPP2R2C CDS1 EIF4E3 THBS1 DPYSL3 BOC BEX2 SBK3 KITLG RBM47 ARHGDIB EGFL7 MAGED2 FADS3 DAPK2 SLITRK5 KRT86 TNK1 FSIP2 ICAM2 C3AR1 EIF2B2 SHANK3 HSPG2 TNFSF10 CCDC78 NALF1 PDE4DIP TLR2 CPE JAG1 TRPV2 CMKLR1 MAOB NDRG1 DSP RARRES1 EFEMP1 SEMA3D PCDH9 HDX MROH6 KCNC4 ENO2 HOXC8 ZC3H11B SOBP EPB41L1 RNF144A WFDC10B PCSK1N NTN4 PALM SIX1 PITPNM3 HLA-DOA TARBP1 GRAMD4 LRIG1 SPOCK1 TFAP2C AFF3 CCDC3 CD9 NHSL3 IRX2 CFH TRIM29 ADAMTS9 MISP ATP6V0A4 DTNA VDR KLF9 LAMB1 ANXA5 EBI3 ESRP2 F2R B4GALNT4 IL1R1 MT1F GLB1L2 SLC16A12 MYH10 CPVL ZBTB32 TINAGL1 ADAP2 DTNB SH3TC1 ASPH KCNIP3 PRLR SLC1A3 SIPA1L2 TTC39C PRR5 SLC9A3 SLAMF7 RIMS2 NIPAL1 PCDH7 CAD DNMT3A TNS4 EPCAM TLN2 PCSK5 SLCO4A1 GAREM2 MARK1 SYNDIG1 HDAC9 PARM1 CDH18 WNT7B DAAM1 EFCAB11 NOD2 RPH3AL IL1RN NR2F1 TRIM24 ADAMTS6 WWC1 CPT1C ADGRB2 GAS7 NDRG2 LTB ARSJ NBEAL2 DUSP4 NCAM2 RGCC TMEM154 MYLK PON2 DPP4 TMEM37 PIAS2 BTG2 DAB2IP SDC2 PDGFD ODAPH TLR4 UBALD2 LIMK1 STRADB DPF3 ST6GALNAC5 EPHX2 SLC29A4 MEGF6 DOCK10 EPHA5 CACNA2D1 DYSF FGF14 OTUB2 PIK3AP1 ARID5A RAB3IL1 NOG PTPRN2 ARHGAP30 CCR7 TERT ZNF804A RNF128 OPLAH HEY1 PTK2B SPOCK3 FER1L6 ZNF727 GALNT18 RIMS3 CD83 WFDC3 SERPINE2 PCBD1 APBA2 ETS2 PITPNC1 ASIC1 TYW1B DSC2 SLC16A4 TPI1 SAMD5 FBXO17 RIMKLA FBXO2 HS3ST3B1 ACOXL NRGN GAL BMP8B CALM1 PLXNA2 GATA2 RAB37 DHRS11 GPR153 HIPK2 IDS SYNE3 TRRAP ASPHD1 MYORG EPG5 ERCC6 LOXL1 TNFRSF10D SACK1A SLC38A2 ADCY3 TMEM135 CA12 ITGB2 ME2 NAP1L3 PRKG1 BMP2 TSC22D1 PLA2G4A EHD3 SLC44A5 BMPER CD109 NEDD4L SIM2 LAPTM5 EPHB6 KIAA1549 KREMEN1 C2orf42 PRRG4 FBLN7 GPRC5B VLDLR ALDH5A1 PDE7B NR4A2 SOX4 ANXA8 PADI3 PRSS23 GNAO1 PARP12 IQSEC2 WDR27 POLQ ZNF503 TXNRD3 SPTBN2 DNM1 RTKN TOGARAM2 FUZ TUB TMEM71 MAEL ADGRF4 KIF21B FN1 PRTG TMPRSS2 OSBPL1A MAP3K12 RAB30 AP5B1 PAPPA NDNF ZNF521 FMO3 ADGRG2 CDK20 GRAMD1B AKR1C1 PRNP PARD6B CNTNAP3 CCDC149 ID4 NUP210 MYL6 FNDC4

Column: 41467_2025_61551_MOESM4_ESM.xlsx-Supp_Table_4-TF
Genes (104): HNF1B NFKB1 PAX4 IRF1 TLX1 JUN FOXD3 HOXA5 HNF4A ARNT ESR1 SOX17 EBF1 NFATC2 RREB1 EN1 GATA2 MEF2A GABPA AR NOBOX MYC YY1 NR1H2 TP53 HINFP PPARG NR2F1 INSM1 PBX1 CEBPA IRF2 NFE2L1 BRCA1 ELK1 FOXI1 HIF1A LHX3 FEV GATA1 E2F1 NFYA NHLH1 CTCF EGR1 TBP MYB ELF5 SOX5 TFAP2A FOXO3 NFIL3 MAFB TEAD1 NR4A2 ZFX ETS1 ARID3A SPI1 PLAG1 REST HLF SRF FOXF2 PAX2 SOX9 ZEB1 USF1 MAX RXRA NKX3-1 CREB1 ELK4 GATA3 FOXA2 SP1 SOX10 FOXL1 RUNX1 ZNF423 MYCN REL FOXA1 RORA NR3C1 PAX6 SPIB SRY STAT1 SOX2 ESR2 FOXD1 NFIC NFE2L2 ZNF354C RELA PAX5 HLTF POU5F1 HAND1 FOXC1 DDIT3 FOXQ1 HNF1A
